Paper: PMC5918594 (part 4 of 6)
Source: Rummagene, which extracts columns of genes from supplementary tables. Genes are given as human symbols even where the study used another organism, and not in the table's order.

Column: JLB-103-681-s007.xlsx-Supplemental_Table_2-Unnamed_78
Caption: Supporting Information  Click here for additional data file
Genes (2079): AADACL2, AAGAB, AANAT, AASDH, ABCA2, ABCA3, ABCB4, ABCC10, ABCD2, ABCD3, ABCG5, ABHD14A-ACY1, ABHD2, ABHD5, ABHD6, ABI2, ABL2, ABLIM3, ABTB3, ACAA2, ACACB, ACAP2, ACE, ACHE, ACLY, ACO1, ACO2, ACOD1, ACOT9, ACOX2, ACSBG2, ACSL5, ACSM3, ACSS3, ACVR2B, ADAM19, ADAM28, ADAMTS12, ADAP1, ADAP2, ADARB1, ADARB2, ADCY7, ADD1, ADGRE1, ADGRG1, ADGRG5, ADGRG6, ADI1, ADIPOR2, ADORA1, ADORA2A, ADPGK, ADPRM, ADRA1D, ADRB2, AFMID, AGER, AGFG2, AGK, AGO1, AGTRAP, AHI1, AHNAK2, AHR, AIF1, AIFM1, AK2, AKAP17A, AKAP9, AKR1A1, AKT1, ALDH16A1, ALG10B, ALMS1, ALPK1, AMDHD1, AMH, AMOT, AMPH, AMZ2, ANAPC7, ANGPTL5, ANKEF1, ANKRD1, ANKRD23, ANKRD28, ANKRD40, ANKRD55, ANKRD9, ANKS1A, ANO10, ANOS1, ANPEP, ANTXR2, ANXA13, ANXA3, AOC1, AOC2, AOC3, AP1S2, AP3S1, AP5Z1, APOO, APPL2, AQR, AREG, ARFIP2, ARHGAP24, ARHGAP25, ARHGAP26, ARHGAP32, ARHGAP45, ARHGEF17, ARHGEF18, ARHGEF19, ARHGEF2, ARHGEF3, ARHGEF37, ARHGEF9, ARID5A, ARID5B, ARL11, ARL14, ARL4C, ARL6IP5, ARL9, ARMC9, ARMCX2, ARMCX3, ARMCX6, ARMH3, ARRB1, ARRDC3, ARSI, ASB12, ASB16, ASB18, ASB8, ASCC1, ASIC1, ASZ1, ATAD1, ATF7, ATG10, ATG2B, ATP11A, ATP13A2, ATP1A1, ATP5F1A, ATP5F1B, ATP5F1C, ATP5MJ, ATP6AP2, ATP6V0A1, ATP6V0D1, ATP6V1B2, ATP8B4, ATP9B, ATPAF1, ATPAF2, ATXN2L, AUH, AUNIP, AUP1, AXDND1, AZIN1, AZIN2, B3GALT2, B3GALT4, B3GNT9, B4GALT7, BAHCC1, BAZ2B, BBS1, BBS2, BBS7, BBS9, BCAP31, BCAR1, BCAS3, BCKDHB, BCL2L2-PABPN1, BCL7B, BCOR, BCORL1, BDH1, BDNF, BEST1, BEX2, BHLHE40, BID, BIN1, BIRC2, BLM, BLNK, BMERB1, BMP10, BMP6, BMPR2, BORCS5, BRD2, BRICD5, BRMS1L, BTG1, BTN2A2, C11orf16, C11orf24, C11orf91, C12orf75, C14orf132, C14orf93, C16orf54, C16orf89, C1S, C1orf141, C1orf146, C1orf216, C1orf226, C1orf87, C2CD2, C2CD2L, C2orf42, C2orf80, C3, C5AR1, C5orf24, C6orf163, C7, C9orf152, C9orf57, C9orf72, CA12, CA2, CAB39L, CABLES2, CABP4, CACNB1, CALM2, CAMK1D, CAMK1G, CAMK2A, CAMP, CAPN3, CAPS2, CAPZA2, CARD11, CARM1, CARMIL1, CASC3, CASP3, CASR, CASTOR2, CASZ1, CATSPERE, CAVIN1, CAVIN3, CBARP, CBFA2T3, CBFB, CBR3, CBX4, CBY1, CBY3, CCDC138, CCDC157, CCDC171, CCDC34, CCDC50, CCDC63, CCDC68, CCDC69, CCDC74B, CCDC80, CCDC97, CCL13, CCL19, CCL20, CCL23, CCL27, CCL5, CCM2, CCM2L, CCNG2, CCR2, CCR4, CCS, CD101, CD163L1, CD164, CD1A, CD22, CD244, CD300LB, CD33, CD48, CD53, CD63, CD69, CD86, CDA, CDC23, CDC42EP1, CDC42SE1, CDCA7L, CDHR4, CDK12, CDK20, CDK5, CDK9, CDKN2A, CDKN2B, CDR2L, CELA2B, CELF6, CENPP, CEP162, CEP290, CEP63, CEP68, CEP95, CES2, CES3, CES4A, CFAP20, CFAP43, CFAP61, CFAP91, CFAP95, CFDP1, CFH, CGAS, CHCHD6, CHCHD7, CHD4, CHD6, CHPF2, CHRM4, CHRNA1, CHRNA3, CHST11, CHST15, CHST7, CIART, CIC, CIITA, CIP2A, CIPC, CISD2, CKS1B, CLASRP, CLBA1, CLCA2, CLCN2, CLCNKA, CLDN15, CLDN24, CLEC10A, CLEC12A, CLEC12B, CLEC1A, CLEC1B, CLEC2D, CLEC4E, CLIP4, CLPX, CLSTN2, CLTCL1, CLVS1, CMBL, CMPK1, CMTM8, CNGB3, CNKSR3, CNN3, CNOT1, CNOT12, CNP, CNPPD1, CNRIP1, CNTNAP1, COA5, COG6, COG7, COL20A1, COL24A1, COL6A1, COL6A2, COLEC12, COPS3, COPS6, COPS8, COPZ1, COQ6, COQ7, COQ9, CORO7-PAM16, COX15, COX4I1, COX6B1, COXFA4L3, CPAMD8, CPD, CPEB3, CPEB4, CPLANE2, CPNE9, CPPED1, CPSF6, CRACD, CRCT1, CREB3L1, CREBL2, CREG1, CRELD1, CRIM1, CRLF2, CRNKL1, CRTC2, CRY1, CRY2, CRYAA, CSGALNACT1, CSRNP1, CSTA, CSTF2, CTDSPL, CTSD, CTSL, CTTNBP2, CUEDC1, CUX1, CXCL12, CXCL13, CXCL5, CXCL8, CXCR3, CXCR5, CYB561, CYB5D1, CYB5R3, CYB5R5, CYP19A1, CYP27A1, CYP2C19, CYP4F12, CYP4X1, CYP7A1, CYREN, CYRIB, CYSLTR1, CYTH1, CYTH2, CYTIP, DAAM2, DACH1, DAPK1, DARS2, DAXX, DBP, DCAF7, DCBLD1, DCDC2, DCK, DDA1, DDIAS, DDIT4, DDX53, DDX60, DEFA4, DEFB114, DENND1A, DENND1B, DENND3, DENND5A, DENR, DGAT2, DGKB, DGKE, DGKI, DHRS11, DHRS9, DHX57, DIP2B, DIP2C, DLD, DLL1, DMRTA2, DMXL2, DNAH1, DNAJA4, DNAJC7, DNER, DNHD1, DNMT3A, DNPH1, DOCK10, DOCK8, DPY19L3, DPYD, DRC12, DRC4, DROSHA, DSC2, DSCC1, DSE, DSTN, DTL, DTNA, DTX1, DTX2, DUS1L, DUSP16, DUSP22, DUSP7, DVL3, DYNC2I1, DYNC2LI1, DZIP3, E2F3, E2F4, EAF1, EBI3, ECE1, ECHDC3, ECPAS, ECSCR, EDEM1, EDN1, EEF1D, EEIG1, EFHC2, EFHD1, EFNA2, EGLN1, EHD1, EID2B, EIF2AK1, EIF2AK4, EIF2S3, EIF3K, EIF4EBP1, EIF5A2, EIPR1, ELANE, ELF4, EMC1, EML2, ENG, ENO4, ENOX2, ENPP3, ENPP4, ENPP5, EOLA1, EPC2, EPCIP, EPG5, EPHA7, EPHB2, EPHX3, EPN2, EPO, EPS15, ERCC2, ERCC4, ERG28, ERGIC1, ERGIC3, ERI1, ERICH1, ERLIN2, ERO1B, ERP44, ERRFI1, ERVV-1, ESYT2, ETFB, ETHE1, ETNK1, ETV3, ETV3L, ETV6, EXOC3L2, EXOC4, EXOSC9, EXT1, EYA4, EZH1, F3, F8A1, FAAH, FAAP24, FADD, FADS1, FADS2, FAM107A, FAM168A, FAM199X, FAM219B, FAM228A, FAM229B, FAM25A, FAM53B, FAM53C, FANK1, FARP1, FASLG, FASTKD1, FBF1, FBN2, FBP1, FBXL14, FBXL15, FBXL3, FBXL8, FCAMR, FCAR, FCGR2B, FCHO1, FCN1, FDFT1, FDPS, FEM1A, FEM1B, FERMT2, FES, FFAR3, FFAR4, FGD1, FGD2, FGF4, FGGY, FGR, FIG4, FKBP1B, FKBPL, FLT1, FLT3, FMO5, FNBP1, FNBP4, FNDC10, FNDC3B, FOCAD, FOLR3, FOXD4L1, FOXJ2, FOXN2, FOXO1, FOXP1, FPR1, FPR3, FRAT1, FREM3, FRS3, FSD1L, FSIP1, FTO, FUBP1, FURIN, FUT7, FUT9, FXYD6, FZD4, FZD7, G3BP1, GAB2, GAB3, GABARAPL2, GABRR1, GADD45G, GAL3ST4, GALC, GALNS, GALNT1, GALNT11, GALNT2, GALT, GARNL3, GARRE1, GAS7, GATAD1, GATAD2B, GATM, GBE1, GBGT1, GCNT1, GCNT2, GCNT4, GFRA2, GFUS, GGCX, GGT5, GGT6, GH2, GHITM, GK, GK5, GLDN, GLI1, GLI3, GLIPR1L2, GLTP, GLUL, GLYATL3, GM2A, GMDS, GMFG, GMIP, GMNC, GNB5, GNE, GOLGA1, GOLGA8F, GOLGA8G, GOLGA8H, GOLGA8J, GOLGA8S, GORASP1, GOT1, GPAM, GPATCH2L, GPBP1L1, GPC5, GPR108, GPR137, GPR18, GPR180, GPR35, GPR50, GPT2, GPX8, GRAMD2B, GRAMD4, GRB10, GRIA2, GRIN2A, GRIN3A, GRINA, GRIPAP1, GRK6, GSAP, GTF2A1, GTF2F2, GTF2I, GTF2IRD1, GTPBP10, GUCY1B1, GZMM, H1-10, H2AC16, H2AC25, H2BC13, HACD1, HACD3, HACL2, HADHA, HADHB, HAGHL, HAL, HAMP, HAPSTR1, HBM, HCAR2, HCLS1, HDAC1, HDC, HDGF, HDHD5, HEATR6, HERC1, HERPUD2, HES4, HEXB, HGS, HHIPL1, HHLA1, HIF1A, HLA-DMA, HLA-DMB, HLA-DOA, HLA-DPA1, HLA-DPB1, HLA-DQA1, HLA-DQA2, HLA-DQB2, HLA-DRA, HLA-DRB5, HLCS, HLTF, HMG20A, HMGB3, HMGXB3, HMSD, HNRNPC, HNRNPUL1, HOXB2, HOXD10, HOXD11, HP, HPF1, HPRT1, HRH4, HS2ST1, HS3ST2, HSD17B10, HSD17B7, HSD3B7, HSDL1, HSF1, HSPA1A, HTATSF1, HTR1A, HTR2B, HTRA3, HUS1, HYAL1, HYAL2, IARS2, ICA1L, ICAM1, ID1, ID2, IDI1, IER2, IER5, IFI27L1, IFIT1B, IFNA4, IFT122, IFT172, IFT22, IFT43, IFT52, IFT56, IFT57, IFT70A, IGF2R, IGFBP2, IGFBP3, IKBKE, IL10, IL10RA, IL12B, IL13RA1, IL18, IL18BP, IL18R1, IL18RAP, IL1R1, IL1R2, IL27RA, IL2RA, IL31, IL32, IL33, IL36RN, IL4R, IL6R, IL6ST, IL7R, ING2, INHBA, INO80C, INPP4A, INSIG2, INTS1, INTS13, IP6K3, IPO11, IPO4, IQCH, IQCK, IRAK2, IRAK3, IRAK4, IRF2BP2, IRF4, IRF6, IRF8, IRS2, IRX2, ITGA11, ITGA5, ITGA7, ITGAD, ITGAV, ITIH4, ITPRIPL2, JADE1, JADE3, JARID2, JCAD, JMJD1C, JMJD7-PLA2G4B, JMY, JPH2, JUND, KAT6B, KBTBD4, KBTBD7, KCNAB1, KCNC4, KCNE5, KCNJ10, KCNJ13, KCNJ15, KCNK2, KCNMA1, KCNMB4, KCNN4, KCTD15, KCTD18, KCTD2, KCTD4, KDM5C, KDR, KEL, KHDC1, KHDRBS3, KIAA0513, KIAA0825, KIAA1958, KIAA2013, KIF16B, KIF18A, KIF21B, KIF3A, KL, KLF12, KLF17, KLF2, KLF4, KLF7, KLF9, KLHL25, KLHL26, KLHL28, KLHL6, KLRD1, KMT2D, KPNA5, KRT14, KRTAP10-12, KSR1, KYAT1, KYNU, L1CAM, L2HGDH, LAD1, LAMA3, LAMB1, LAMP3, LAMP5, LANCL2, LAP3, LASP1, LBP, LCA5L, LCE2A, LCK, LCLAT1, LCOR, LCP1, LDLR, LENG9, LGALS2, LGALSL, LGR4, LHCGR, LHPP, LILRB2, LILRB4, LIMD2, LIPI, LIPT2, LMBR1L, LMF2, LMLN, LMNB1, LMO7, LMTK2, LOC100996709, LONP2, LONRF1, LPL, LPXN, LRCH2, LRCH4, LRG1, LRIT1, LRP12, LRRC1, LRRC23, LRRC28, LRRC34, LRRC7, LRRK2, LRRN4, LRRTM1, LRWD1, LSM11, LSR, LTA4H, LTBP4, LYN, LYPD3, LYRM1, LYSMD2, LZIC, MAEA, MAL, MAN1A1, MAN1B1, MAN2A2, MAP1LC3B, MAP2K1, MAP3K6, MAP4K3, MAPKAPK2, MARVELD1, MARVELD2, MATN2, MB21D2, MBNL2, MBOAT1, MBTPS2, MCAT, MCCC1, MCHR1, MCM8, MCU, MDC1, MECP2, MED19, MED25, MED27, MEF2A, MEI1, MEIG1, MEPCE, MESD, MESP1, MET, METRNL, METTL3, METTL6, METTL9, MEX3B, MFF, MFN2, MFSD2A, MGLL, MIA2, MICA, MICAL2, MICU1, MIER2, MIF4GD, MIMS2, MINPP1, MIPEP, MIS18A, MKI67, MKRN2OS, MKS1, MLC1, MLF2, MLLT11, MLLT6, MLPH, MMP1, MMP2, MMP24OS, MMP25, MNDA, MNS1, MNT, MOB1B, MOGS, MOK, MORC1, MORN2, MORN4, MPC1, MPHOSPH6, MPND, MPP7, MPZL1, MPZL3, MRC1, MRGBP, MRPL27, MRPS16, MRS2, MRTFB, MS4A4A, MS4A6A, MSI2, MSL3, MSMO1, MSRB1, MSX1, MT1G, MT1X, MTBP, MTCH1, MTCL2, MTCL3, MTHFD1L, MTMR9, MTNR1B, MTSS1, MTURN, MTUS1, MUC15, MUC6, MUCL1, MUS81, MVD, MXD1, MYC, MYDGF, MYH11, MYH8, MYL5, MYL7, MYLK, MYO10, MYO6, MYO9A, MYOG, N4BP2L1, NAA11, NAA30, NAA38, NAALADL1, NAGK, NAIF1, NARS1, NAV1, NAV2, NBAS, NBEA, NBPF3, NCAPG, NCF2, NCK1, NDRG2, NDUFA10, NDUFA12, NDUFA6, NDUFA7, NDUFA8, NDUFAB1, NDUFAF2, NDUFAF5, NDUFB10, NDUFB7, NDUFB9, NDUFS1, NDUFS5, NDUFS7, NECAB3, NECTIN3, NEDD4, NEK1, NEK3, NEK8, NEU4, NEXN, NF2, NFATC2IP, NFIA, NFIL3, NGEF, NHERF1, NHLH2, NHLRC2, NID1, NIPAL2, NIPSNAP2, NIPSNAP3B, NKD1, NKIRAS2, NLGN4X, NLK, NLRP1, NNMT, NOCT, NOD1, NOMO2, NOMO3, NOP53, NOPCHAP1, NOTCH3, NOTUM, NOX4, NOXO1, NPAS2, NPC1, NPHP1, NPIPB6, NPL, NPM3, NPPA, NPR2, NPR3, NPTN, NQO1, NR1D1, NR1D2, NR2C1, NR3C2, NR4A3, NR5A1, NRAS, NRCAM, NRM, NRSN1, NSDHL, NSUN7, NT5DC4, NT5E, NT5M, NTHL1, NTM, NTSR1, NUDT15, NUDT17, NUDT7, NUMA1, NUP210, OAS3, OAT, OBP2A, OCSTAMP, OGA, OIT3, OLR1, OMA1, ONECUT2, OPRD1, OR10Q1, OR11H6, OR13A1, OR13C9, OR13F1, OR1L3, OR2J3, OR2M2, OR2Y1, OR4F16, OR4X2, OR51A2, OR51S1, OR52E2, OR5D16, OR5H1, OR5H14, OR6C68, OR6V1, OR8B12, ORM1, ORM2, ORMDL1, OSBPL3, OSM, OTUB2, OTUD1, OVGP1, OXNAD1, P2RY10, P2RY12, P2RY13, P2RY2, P2RY6, P4HA2, PABIR2, PABPC4, PACC1, PACRGL, PAFAH1B3, PAGR1, PAK2, PALD1, PANK2, PANX2, PAPSS2, PAQR6, PAQR7, PARD6A, PARP12, PARP15, PCCB, PCDH1, PCDH18, PCNX3, PCP2, PCSK6, PDCD1LG2, PDE1B, PDE2A, PDE4A, PDGFRB, PDIA5, PDK2, PDK4, PDLIM1, PDP2, PDPK1, PDXDC1, PDZK1IP1, PDZRN4, PEA15, PEAK1, PEAK3, PEG3, PEX10, PEX5, PFKFB2, PFN3, PGAM1, PGBD5, PGRMC2, PHACTR1, PHACTR3, PHACTR4, PHC2, PHC3, PHF11, PHGR1, PHKA2, PHLDA2, PID1, PIGB, PIGC, PIGK, PIGU, PIK3CD, PIK3IP1, PIK3R5, PINK1, PIP, PITPNM1, PITRM1, PKN3, PLA1A, PLA2G4A, PLA2G7, PLAAT2, PLAAT4, PLAC8, PLAGL2, PLAUR, PLCB3, PLCB4, PLCL1, PLCL2, PLD6, PLEKHA4, PLEKHA5, PLEKHF2, PLEKHO1, PLET1, PLG, PLLP, PLOD2, PLPP1, PLPPR3, PLS1, PLXNA1, PLXNA4, PLXNC1, PM20D2, PMAIP1, PMFBP1, PMP22, PNCK, PNPLA1, PNPLA2, PNPLA4, PNRC1, PODXL2, POGLUT2, POLD2, POLDIP2, POLDIP3, POLR2I, POLR3G, POMZP3, POP1, POPDC1, POTEA, POU2F2, POU6F1, PPARG, PPIH, PPM1F, PPM1L, PPP1R13B, PPP1R15B, PPP1R18, PPP1R3G, PPP1R7, PPP2R1B, PPP2R5B, PPRC1, PRAC2, PRAME, PRDM8, PRELID3B, PRIM2, PRIMA1, PRKCI, PRLR, PRMT7, PRORP, PROSER2, PRPF38B, PRPF8, PRR27, PRR7, PRSS33, PRSS55, PRSS57, PSENEN, PSMB11, PSMB3, PSME3, PTAR1, PTBP3, PTGER2, PTGER4, PTGES3L-AARSD1, PTGFRN, PTGR3, PTGS2, PTH2R, PTMS, PTPN1, PTPN13, PTPN2, PTTG1, PTX3, PUS3, PXDC1, PYGB, PYGO1, QPCT, QSOX2, QTRT2, RAB11FIP5, RAB15, RAB1A, RAB20, RAB22A, RAB33B, RAB37, RAB40C, RAB5B, RAB6C, RAB7A, RAB8B, RABEP1, RABEP2, RAC3, RAD51B, RAD51C, RAI1, RALGDS, RALGPS1, RAMP2, RANBP3L, RAP1A, RASAL1, RASGEF1C, RASGRF1, RASGRP3, RASSF2, RASSF6, RB1CC1, RBM17, RBM19, RBM22, RBM8A, RBMS1, RBMS2, RBMY1A1, RBP1, RBP7, RBPJ, RCAN1, RCAN2, RDM1, RDX, RECK, REEP1, REEP3, REG3A, RELCH, RELT, RENBP, REPS1, RETREG1, RETSAT, REXO1, REXO2, RFT1, RFX3, RGCC, RGL1, RGL3, RGS21, RGS9, RHBG, RHEBL1, RHOH, RHOQ, RILPL2, RIN1, RMDN2, RNASEH2A, RNF111, RNF139, RNF144B, RNF149, RNF166, RNF169, RNF185, RNF19B, RNF31, RNF38, RNFT2, ROM1, ROPN1L, RPGRIP1, RPGRIP1L, RPL31, RPL8, RPS16, RPS4X, RPS6KA2, RRAD, RSPH3, RSPO3, RSU1, RTCA, RTL8A, RTN4, RTP3, RUBCN, RUFY1, RUFY2, RUNX1, RUNX1T1, RUNX3, RUSC1, RUVBL1, RUVBL2, RXFP1, SAA1, SAA2, SAMHD1, SAMM50, SAP30, SAR1B, SAT2, SCAF4, SCAI, SCAMP5, SCD, SCGB1D2, SCN11A, SCN3A, SDC3, SDC4, SEC14L2, SEC31B, SELP, SENP8, SERF2, SERINC5, SERPINB6, SERPINB7, SERPINB9, SESN1, SESN2, SETD7, SEZ6L, SEZ6L2, SFMBT2, SGCB, SGMS1, SGPP2, SGTB, SH2B3, SH2D4A, SH3BP5, SH3GL3, SH3GLB2, SH3PXD2B, SH3RF3, SH3YL1, SIDT1, SIGLEC14, SIGLECL1, SIK1, SINHCAF, SIPA1L1, SIRPB1, SIX4, SKA1, SLA, SLAMF7, SLAMF8, SLAMF9, SLC10A6, SLC12A2, SLC15A2, SLC1A3, SLC20A1, SLC22A11, SLC24A3, SLC25A1, SLC25A12, SLC25A2, SLC25A37, SLC25A5, SLC25A51, SLC26A11, SLC26A2, SLC26A8, SLC2A13, SLC2A2, SLC2A4RG, SLC2A6, SLC30A2, SLC31A2, SLC33A2, SLC35D3, SLC35F6, SLC35G1, SLC36A1, SLC37A2, SLC38A12, SLC39A1, SLC39A11, SLC39A13, SLC39A14, SLC39A3, SLC40A1, SLC41A1, SLC43A2, SLC45A1, SLC46A1, SLC46A3, SLC47A2, SLC52A2, SLC7A9, SLC9A7, SLC9B2, SLCO1B3, SLCO3A1, SLCO4A1, SLCO5A1, SLFN12L, SLIRP, SLPI, SMAD4, SMAD6, SMAD7, SMAP1, SMAP2, SMARCA2, SMARCA4, SMIM19, SMKR1, SMO, SMPD1, SMS, SMTNL2, SNAPC2, SNF8, SNRNP200, SNRPB2, SNTB1, SNX18, SNX25, SNX29, SNX8, SOAT1, SOCS2, SOD2, SORBS3, SORT1, SOWAHD, SOX13, SOX3, SOX5, SOX8, SP100, SPA17, SPAG16, SPANXC, SPANXN2, SPANXN5, SPATA12, SPATA16, SPATA32, SPATA4, SPATA6, SPATS1, SPDYE2, SPDYE2B, SPDYE5, SPINK2, SPMIP4, SPP2, SPR, SPRED1, SPRR2D, SPRY1, SPRY2, SPTAN1, SQSTM1, SRA1, SREBF1, SREBF2, SRGAP2, SRGAP2C, SRP68, SRPK2, SSBP1, SSH2, SSPN, ST3GAL6, ST6GAL2, ST6GALNAC2, ST8SIA4, STAB1, STAT1, STAT3, STAT5B, STAT6, STEAP3, STIL, STING1, STK31, STK4, STMN4, STOM, STRADA, STRBP, SUCLG1, SUPV3L1, SUV39H1, SUV39H2, SYBU, SYNE2, SYNGR4, SZT2, TADA2A, TAF10, TAGLN, TALDO1, TAMALIN, TAOK3, TAPBP, TAS2R41, TATDN3, TBC1D12, TBC1D13, TBC1D14, TBC1D16, TBC1D22A, TBC1D22B, TBC1D28, TBC1D30, TBC1D8, TBXAS1, TCF12, TCF7L1, TCN1, TCP11L1, TCTA, TCTN1, TDRD7, TERB1, TES, TEX2, TFAP2E, TFCP2L1, TFF1, TFF3, TFPI2, TFR2, TGFA, THADA, THAP12, THAP3, THBS1, THNSL2, THRA, THSD1, TIAM2, TIMM21, TIMMDC1, TINF2, TIPE1, TIPE3, TJP1, TJP3, TK1, TLCD3B, TLE4, TLK2, TLR10, TLR8, TM6SF2, TMC6, TMC8, TMCC2, TMCC3, TMED10, TMED3, TMED5, TMEM106A, TMEM117, TMEM120A, TMEM120B, TMEM130, TMEM147, TMEM150B, TMEM150C, TMEM156, TMEM158, TMEM163, TMEM18, TMEM190, TMEM200B, TMEM205, TMEM220, TMEM231, TMEM235, TMEM245, TMEM248, TMEM255B, TMEM259, TMEM266, TMEM41A, TMEM50B, TMEM52B, TMEM72, TMEM86B, TMEM87B, TMOD1, TMOD3, TMSB4X, TMT1A, TMT1B, TNC, TNFRSF10A, TNFRSF10D, TNFRSF11A, TNFRSF1A, TNFRSF8, TNFRSF9, TNFSF10, TNK2, TNNT1, TNP2, TNRC18, TNRC6A, TOB1, TOGARAM1, TOMM5, TOMM70, TOP1, TOP6BL, TOR3A, TOR4A, TP53BP1, TP53BP2, TP53I11, TPCN2, TRAF2, TRAF3, TRAF5, TRAF6, TRAP1, TRAPPC9, TRDN, TREML1, TRIB2, TRIB3, TRIM11, TRIM14, TRIM2, TRIM4, TRIM42, TRIM56, TRIM73, TRIP13, TRMT61A, TRMT9B, TRPC4AP, TRPC7, TRPM6, TRPT1, TRPV4, TSC22D1, TSC22D2, TSC22D4, TSPAN17, TSPAN4, TTC12, TTC17, TTC28, TTC29, TTC39B, TTC39C, TTC9, TTLL1, TTLL12, TTLL4, TUBA1A, TUBA3C, TUBAL3, TUBB1, TUBB2A, TUBD1, TUFM, TUFT1, TUNAR, TXLNB, TXNRD3, TYSND1, TYW2, UAP1, UBAC2, UBE2L3, UBE4A, UBQLN3, UBXN2B, UCP2, UGP2, UHMK1, ULK2, UNC119B, UNC93B1, UPB1, UQCRB, UQCRC1, UQCRC2, UQCRQ, URM1, USB1, USP3, USP36, UTRN, UVRAG, VAMP2, VAPA, VASN, VAT1, VAV2, VCF2, VCL, VENTX, VEZF1, VHL, VIM, VNN1, VPS35, VSTM1, VTI1B, VTN, VWF, WASHC2C, WASL, WBP1L, WBP2, WDPCP, WDR1, WDR13, WDR17, WDR19, WDR31, WDR35, WDR46, WDR83, WFDC8, WFIKKN2, WFS1, WLS, WNT5A, WTIP, WWC2, WWP2, XAGE5, XKR4, XKRX, XPNPEP3, XYLT1, YIF1B, YJU2, YRDC, ZAP70, ZBED8L, ZBTB1, ZBTB10, ZBTB16, ZBTB7C, ZC3H12C, ZC3H14, ZC3HAV1, ZC4H2, ZCCHC14, ZCCHC17, ZCCHC2, ZCCHC8, ZDHHC18, ZDHHC23, ZDHHC7, ZFAND4, ZFAND5, ZFHX4, ZFP1, ZGLP1, ZKSCAN1, ZMYM3, ZMYND8, ZNF142, ZNF155, ZNF185, ZNF19, ZNF219, ZNF277, ZNF281, ZNF296, ZNF317, ZNF319, ZNF37A, ZNF396, ZNF418, ZNF432, ZNF433, ZNF438, ZNF442, ZNF487, ZNF513, ZNF525, ZNF530, ZNF544, ZNF548, ZNF554, ZNF568, ZNF576, ZNF584, ZNF599, ZNF608, ZNF615, ZNF624, ZNF630, ZNF687, ZNF705D, ZNF706, ZNF799, ZNF81, ZNF814, ZNF879, ZNF93, ZNRF2, ZSCAN12, ZSCAN21, ZSWIM5, ZSWIM6

Column: JLB-103-681-s007.xlsx-Supplemental_Table_2-Unnamed_84
Caption: Supporting Information  Click here for additional data file
Genes (895): A1CF, ABAT, ABCA1, ABHD3, ABR, ABRAXAS2, ACAD9, ACADS, ACO1, ACO2, ACOT9, ACSBG2, ACSF3, ACSM4, ACTR1A, ACTRT2, ADAM28, ADAR, AFMID, AGBL3, AGPAT2, AGR2, AIMP2, AKAP9, ALDH7A1, ALG1, ANAPC5, ANGPT1, ANGPT2, ANKIB1, ANKRD16, ANKRD18A, ANKRD39, ANKRD44, ANXA4, AOC1, AP1M1, APOL6, APRT, ARAP1, ARF6, ARHGAP35, ARHGEF16, ARHGEF39, ARL11, ARL13A, ARL2BP, ARL5A, ARPC1A, ART5, ARV1, ASAP1, ASB12, ASH1L, ASXL1, ATG101, ATP10D, ATP23, ATP5F1B, ATRIP, B4GALNT3, B4GALT4, BACH1, BAK1, BANK1, BCAS1, BCORL1, BDH1, BICRAL, BIN1, BIRC5, BMP3, BMP8B, BOD1L1, BOLA1, BORCS8-MEF2B, BPIFB6, BRD1, BRD3, BRI3BP, BTBD17, BTG4, C10orf67, C16orf96, C1RL, C20orf173, C20orf203, C22orf39, C2CD3, C2CD4D, C5orf52, CA7, CABIN1, CACNG4, CAMSAP1, CAPN2, CAPN5, CARMIL3, CASP1, CASP7, CASQ2, CCDC177, CCDC197, CCL13, CCNK, CCT6A, CD151, CD180, CD3E, CD44, CD86, CD8A, CDC20, CDCA5, CDH16, CDH20, CDK14, CDK2AP1, CDK4, CDK5, CDO1, CDPF1, CEACAM8, CELA2B, CEND1, CFAP20, CFAP61, CFC1, CHAMP1, CHD1L, CHD3, CHRM2, CIAO1, CKMT1A, CKS2, CLASP2, CLCNKA, CLEC1A, CMC2, CMTM5, CNNM2, COG7, COL5A1, COL9A2, COX5B, COX6B1, CPAMD8, CPEB4, CREBRF, CRIM1, CRYBA1, CRYBG3, CSF2RB, CSTF2, CT55, CTIF, CTNNA3, CTNNBL1, CTNS, CTPS1, CTU1, CXCL11, CXCL3, CXCL6, CXCR2, CYCS, CYP2A13, CYP2C9, CYP4A11, CYP8B1, CYTIP, DCAF8L1, DCLK1, DCPS, DDB1, DDHD1, DDRGK1, DDT, DDX20, DDX41, DDX54, DENND2D, DENND5A, DERL3, DHDDS, DHFR, DHODH, DIO1, DIP2B, DLEU7, DMAC1, DMAC2, DMXL2, DNAH7, DNASE1, DNTT, DOCK4, DOP1A, DPP3, DPP7, DPPA2, DQX1, DRICH1, DSCC1, DST, DSTYK, DTL, DTNA, DTYMK, DUOX1, DUS1L, DYNC2H1, DYRK4, EBAG9, EBF1, ECEL1, ECHDC3, EFCAB14, EHD4, EIF5A2, EIPR1, ELK3, ELOF1, ELOVL7, ELP5, EME1, EMP3, ENKUR, ENO4, ENPP2, ENSA, EP300, EP400, EPHA4, ERC1, ERCC6, ERGIC3, ERN1, ETV6, EXOC3L1, EXOSC1, EXOSC5, EXOSC6, F10, FAHD1, FAM110D, FAM120B, FAM133A, FAM181A, FAM181B, FAM47B, FAM76A, FANCC, FAT2, FBXO25, FBXO47, FBXO7, FBXW10, FBXW7, FBXW8, FDX2, FEZF2, FGF2, FIBP, FLOT2, FMNL3, FMR1NB, FNDC5, FRG2B, FST, FSTL3, FTSJ1, GAD2, GART, GAS6, GCNT2, GCNT4, GDF7, GDPD3, GGN, GIMAP7, GINS4, GLIS1, GMFG, GOLGA6A, GOLPH3, GON7, GPI, GPR34, GPR50, GPRIN2, GPS2, GRB14, GRHL2, GRID2IP, GRIK4, GRIN2A, GRIPAP1, GRWD1, GTF3C1, GUCY1B1, H1-5, H2AC17, H2AC21, H2BC21, H3C10, H3C8, HACD3, HCFC2, HCST, HDAC5, HEATR5B, HEATR9, HECTD4, HECW1, HELZ, HERC2, HIPK3, HLA-DPA1, HMX2, HOXA11, HOXC11, HPS4, HSH2D, HSPBAP1, IDH3G, IDO1, IFI27L1, IFNA10, IFT140, IGF1R, IGF2R, IGFBP7, IL25, INA, INSM2, INSYN1, INTS10, IPMK, IRF6, ITGA1, ITPKB, JAKMIP3, JDP2, JPH2, KAT6B, KCNJ2, KCNS3, KCTD8, KDM1B, KDM5A, KDM5B, KHDC1, KIAA0930, KIAA1671, KIAA1958, KIF9, KIFC1, KIR3DL1, KIZ, KLF10, KLHL38, KLK13, KPLCE, KRABD5, KRT20, KRT6B, KRT7, KRT74, KRTAP12-2, KRTAP13-4, KRTAP23-1, KRTAP4-4, KRTAP4-8, KYNU, L3HYPDH, L3MBTL2, LAMB1, LCE5A, LCE6A, LCLAT1, LCN15, LECT2, LEKR1, LGALS1, LIX1L, LMBR1L, LRFN1, LRRC1, LRRC10, LRRC3, LRRC34, LRRC66, LRRD1, LRRK2, LSM3, LSS, LST1, LYSMD1, LYST, LYVE1, LZIC, LZTS3, MAGEE1, MAK16, MAL, MAMSTR, MANBAL, MANF, MAP1LC3B2, MAP3K20, MAP7D1, MAPK13, MARF1, MAST3, MAT2A, MBNL3, MBOAT1, MCHR2, MCM10, MDN1, MECOM, MECR, MED12, MED13L, MEI1, MESD, METAP1D, METTL23, MEX3B, MFHAS1, MICAL1, MICB, MITF, MKX, MLEC, MLKL, MMP14, MOB3A, MOCS2, MRGPRX2, MROH8, MRPL17, MRPL20, MRPL21, MRPL24, MRPL34, MRPS14, MRPS18C, MRRF, MS4A4A, MST1, MTHFD2L, MTLN, MTO1, MTSS1, MUCL3, MVP, MYBL2, MYCBP2, MYH2, MYL1, MYLK3, MYO1C, MYO9A, MZT2A, NAPG, NARF, NAT2, NAT9, NAV2, NBEA, NBPF11, NBPF15, NBR1, NCAM1, NCOA6, NDST3, NDUFA6, NDUFB7, NDUFS5, NDUFS7, NDUFS8, NDUFV3, NECTIN4, NEIL3, NEURL4, NIPSNAP1, NKAP, NLRP6, NMS, NOL10, NOL4L, NOMO3, NOP14, NOP2, NOS3, NOTCH3, NOX3, NOXRED1, NR2E1, NRAP, NSUN3, NTNG1, NTNG2, NUDT15, NUP42, NUP85, OBSL1, ODAM, ODAPH, OLFM3, OLFML3, ONECUT2, OPN1MW, OPRD1, OR10H1, OR12D2, OR1E2, OR1F1, OR1K1, OR1L4, OR2J2, OR4K1, OR4K14, OR51B6, OR51M1, OR51V1, OR52H1, OR5A2, OR5AK2, OR5D13, OR5K4, OR6C3, OR8U1, OTC, OTUB2, OTUD3, OXA1L, P2RY12, PABPC1L2A, PACC1, PADI3, PAFAH1B3, PAICS, PANX1, PAPOLB, PARP12, PARP6, PASD1, PAX4, PCDH9, PDCD1, PDCD6, PDCD7, PDE4A, PDE4DIP, PDGFRA, PDHX, PDZD11, PEMT, PER2, PER3, PET117, PEX10, PFKP, PGAM5, PGLYRP1, PGM1, PHC3, PHF3, PHIP, PIGC, PIGU, PILRA, PITX3, PLAAT4, PLAU, PLCH1, PLD1, PLEKHM3, PLK1, PLPBP, PLSCR4, PODNL1, POLR3GL, POSTN, PP2D1, PPIH, PPM1G, PPP1R13B, PPP1R2, PPP1R9B, PRAMEF4, PRDX2, PRELID1, PRKAG2, PRMT5, PRORP, PRPF38A, PRSS35, PSENEN, PSKH1, PSMA4, PSMB8, PSMC2, PSMC4, PTCHD3, PTPRJ, PTPRT, PTTG1IP, PUS10, PUSL1, PXMP2, PXMP4, QTGAL, R3HDM2, RAB40C, RABEP2, RAC3, RADIL, RANGRF, RAPGEF1, RAPH1, RASSF8, RBAK, RBFOX3, RBMY1F, RCC2, RCL1, RDM1, REV1, RFC2, RFESD, RFX3, RILP, RINT1, RMI1, RNASE9, RNASEH2C, RNF11, RNF138, RNF144A, RNF149, RNF214, RNF38, RNF4, RNLS, RNPS1, RPEL1, RPL10A, RPL14, RPLP2, RPP38, RPS26, RPS6KA4, RRM2B, RRP7A, RSL1D1, RSPO3, RTL5, RTP1, RUSC2, RUVBL2, SAMM50, SAP30, SAXO2, SBF2, SCAMP3, SCN10A, SEC14L6, SEC61B, SETD2, SFTPD, SGK2, SGMS2, SHMT1, SHROOM2, SIAH1, SIGLEC12, SIK3, SIPA1L2, SIRAL1, SIRPA, SIX1, SKA1, SKA3, SKIC2, SLC10A4, SLC10A5, SLC13A5, SLC15A3, SLC17A2, SLC22A25, SLC23A3, SLC25A11, SLC25A2, SLC25A51, SLC27A5, SLC30A4, SLC30A7, SLC35E1, SLC35F2, SLC39A1, SLC39A12, SLC4A1, SLC9A1, SLFN11, SLIRP, SLN, SLPI, SMAP2, SMARCB1, SMARCD1, SMARCD3, SMCO2, SMG6, SMIM11, SNAPC4, SNRPF, SNTA1, SNU13, SNX12, SNX20, SNX8, SOBP, SOX3, SP3, SPANXN3, SPC24, SPC25, SPDYE1, SPEN, SPG11, SPHKAP, SPMIP8, SPTAN1, SRCAP, SRGAP1, SRPRA, SRRM4, SRSF6, ST18, ST3GAL1, STEAP3, STX10, STX11, STX1A, STYK1, SUCNR1, SULT1B1, SUPV3L1, SUSD6, SUV39H1, SV2B, SYNGR4, SYNJ2BP-COX16, SYNRG, TANC2, TANGO2, TAS2R31, TBC1D28, TBCD, TBCK, TBX15, TCF15, TCF20, TCTA, TECR, TEK, TEKTL1, TESPA1, TEX12, TEX261, TFG, TFPI2, TFR2, TGDS, THOC6, TIMCC, TIMM10, TIMM23, TIMM29, TIMM50, TIMM8A, TIMMDC1, TK1, TLE3, TLR3, TLR4, TLR7, TMC2, TMED10, TMEM109, TMEM138, TMEM160, TMEM191C, TMEM202, TMEM229A, TMEM240, TMEM25, TMEM278, TMEM38A, TMEM43, TMEM8B, TMPRSS6, TMTC2, TNFSF13B, TNS1, TNS3, TOM1, TOMM70, TOX, TPTE, TRADD, TRAP1, TRAPPC11, TRIM13, TRIM25, TRIM26, TRIM3, TRIM42, TRIM58, TRIO, TRIP13, TRMT9B, TRPT1, TSHZ2, TSSC4, TTC9C, TTLL4, TULP4, TXNDC12, U2AF2, UBD, UBE2G1, UBR4, UBR5, UQCRH, UQCRQ, USHBP1, USP3, USP30, UTP11, UTP4, UXS1, VAC14, VCF2, VEZT, VIL1, VPS13D, VRK2, VTI1A, WDR54, WDR59, WDR74, WDTC1, WFIKKN2, WNK3, WNT5B, WWC3, XAGE1B, XAGE5, YIPF3, YPEL3, ZBED8L, ZBTB47, ZBTB7C, ZFHX4, ZFYVE16, ZMYND10, ZNF154, ZNF160, ZNF236, ZNF318, ZNF34, ZNF354A, ZNF395, ZNF419, ZNF445, ZNF492, ZNF500, ZNF530, ZNF544, ZNF556, ZNF573, ZNF585B, ZNF69, ZNF7, ZNF713, ZNRD2, ZPBP2, ZRANB2, ZSCAN12, ZWINT

Column: JLB-103-681-s006.xlsx-Supplemental_Table_1-Supplementary_Table_1
Caption: Supporting Information  Click here for additional data file
Genes (876): ABI1, ABL2, ABTB2, ACOD1, ACOT9, ACOX3, ACSL1, ACSL5, ACVR1B, ADA, ADAM17, ADAM19, ADAR, ADGRE1, ADM, ADORA2A, ADPRM, ADPRS, AIFM2, AIM2, AKT3, ALG11, AMBRA1, AMER1, AMOTL2, AMPD3, ANKFY1, ANKIB1, ANKRD1, ANKRD37, ANTXR2, ANXA7, AP5B1, APOBEC3F, APOBEC3G, APOL1, APOL2, APOL3, APOL6, ARHGAP23, ARHGEF10L, ARHGEF11, ARID3A, ARID4B, ARID5A, ARID5B, ARK2N, ARL5B, ARMCX1, ASPHD2, ATF5, ATP10A, ATP2C1, ATP6V1H, ATXN1L, ATXN7, ATXN7L1, AXL, AZI2, AZIN2, B2M, B3GNT2, B4GALT1, B4GALT5, BAALC, BAG1, BAK1, BANP, BATF, BATF2, BATF3, BAZ1A, BAZ2A, BCL2, BCL3, BIRC2, BIRC3, BLOC1S3, BLTP1, BLTP3A, BLVRA, BLZF1, BMAL2, BMP2, BMPR2, BPGM, BRD2, BTAF1, BTG1, BTN2A1, C17orf67, C1GALT1C1, C2, C21orf91, C3orf38, C5orf15, CA13, CALCOCO2, CALHM6, CAPN2, CARD16, CASK, CASP1, CASP10, CASP3, CASP4, CASP5, CASP7, CAST, CASZ1, CATSPERG, CAVIN1, CBX4, CCDC117, CCDC50, CCDC71L, CCDC85A, CCDC9, CCL1, CCL20, CCL23, CCL3, CCL3L1, CCL3L3, CCL4, CCL4L2, CCL5, CCL7, CCL8, CCNA1, CCNJ, CCNYL1, CCR5, CCR7, CCSER2, CD274, CD38, CD40, CD44, CD48, CD70, CD80, CDC26, CDC42EP2, CDC73, CDK12, CDK17, CDKL5, CDYL2, CEACAM1, CEBPD, CERS6, CFAP58, CFB, CFLAR, CGAS, CHMP5, CHRNB1, CHST12, CISH, CKAP4, CKB, CLCF1, CLDN23, CLIC4, CMPK2, CMTM6, CNOT4, CNP, COQ10B, COX17, COXFA4L3, CPAP, CPEB2, CREBRF, CREM, CSF2RB, CSF3, CSNK1G1, CSRNP1, CSRNP2, CSTF3, CTNNB1, CTNNBL1, CUL1, CXCL10, CXCL11, CXCL3, CXCL8, CXCL9, CXorf38, CXorf51A, CYLD, CYRIA, CYTH1, DAPP1, DCBLD1, DCP1A, DCUN1D3, DDX52, DDX59, DDX60, DDX60L, DENND1B, DENND5A, DGKE, DHX36, DHX58, DIP2B, DIPK1A, DNAJA1, DNAJB9, DNAJC6, DOT1L, DROSHA, DTX2, DTX3L, DUSP1, DUSP16, DUSP5, DVL3, DYNLT1, EBI3, EDEM1, EDN1, EHBP1, EIF2AK2, EIF5A2, ELF4, ELK1, ELMO2, ELOVL7, ENDOD1, ENPP4, ENTPD5, EPOP, EPSTI1, EREG, ERFE, ERO1B, ETNK1, ETV7, EXOC8, EXOSC9, F3, FAM177A1, FAM20A, FAM241A, FAM32A, FARP2, FBXO6, FBXO7, FEM1C, FERMT2, FFAR3, FHIP2A, FKBP1B, FKRP, FLOT1, FMNL2, FMR1, FNIP2, FOSL1, FOXC1, FPR2, FSD1L, FUT4, FYTTD1, GABPB1, GADD45B, GADD45G, GALNT3, GAREM1, GATA5, GBP1, GBP2, GBP3, GBP4, GBP5, GCH1, GCLM, GK, GMEB1, GMPR, GNA13, GNB4, GOLT1B, GOPC, GPBP1, GPD2, GPR132, GPR161, GPR180, GPR31, GPR68, GRAMD1A, GRAMD2B, GREM1, GRIPAP1, GSDMD, GSTM3, GTF2B, GTF2E2, GTPBP1, GTPBP2, H2BC21, HAPLN3, HBEGF, HBP1, HCAR3, HDX, HEG1, HELB, HELZ2, HERC5, HERC6, HERPUD2, HES4, HIRA, HIVEP1, HIVEP2, HLA-DOB, HLA-E, HLA-F, HOMER1, HS3ST3B1, HSH2D, HYCC2, ICAM1, IDO1, IER2, IER3, IFI35, IFI44, IFIH1, IFIT1, IFIT2, IFIT3, IFIT5, IFITM1, IFRD1, IL10, IL10RA, IL15, IL15RA, IL1A, IL1B, IL27, IL2RA, IL36G, IL36RN, IL7R, IMPA1, INHBA, INO80D, INSIG2, IRAK2, IRAK4, IRF1, IRF2, IRF4, IRF7, ISCA1, ISG15, ISY1-RAB43, ITGA1, ITGB8, ITIH4, ITPRIP, ITPRIPL2, JADE3, JAK2, JAK3, KANK1, KANSL1L, KARS1, KCNS3, KCNT1, KDM6A, KDM6B, KIAA0040, KIAA1958, KIR2DL4, KLF5, KLF6, KLF9, KLHL28, KPNA1, KPNA5, KYNU, L2HGDH, LACTB, LAG3, LAMB1, LAMP3, LAP3, LATS2, LHFPL6, LIG4, LILRA5, LILRB1, LILRB3, LIMK2, LITAF, LOC400499, LONRF1, LRIF1, LRRC3, LRRC59, LSS, LYN, LYRM4, LYSMD2, MAML2, MAP1LC3A, MAP3K8, MARCKSL1, MAU2, MB21D2, MCL1, MCOLN2, MED13, MED13L, MED17, MED25, MEFV, MFN1, MGAT2, MIA3, MICB, MIER1, MIER3, MLLT6, MMAA, MMP14, MN1, MNDA, MOB1A, MOB3C, MORC3, MOV10, MPZL1, MRPL32, MRPL44, MSC, MT1G, MT1M, MT2A, MTHFD2, MUC1, MUSTN1, MVB12B, MX1, MX2, MYD88, MYO10, MYO1G, N4BP1, N4BP2L1, NAMPT, NAPA, NBN, NCF1, NCOA1, NDEL1, NDP, NDUFA9, NDUFC1, NDUFC2-KCTD14, NECTIN2, NECTIN3, NEK7, NEURL3, NFE2L3, NFKB1, NFKB2, NFKBIA, NFKBIZ, NHSL3, NIBAN1, NID1, NINJ1, NKD1, NKX3-1, NLRC5, NMI, NOCT, NOD1, NOD2, NPTN, NR4A2, NR4A3, NRBP1, NRP2, NSUN3, NT5C2, NT5C3A, NUB1, NUDCD1, NUP160, NUPR1, NXF1, NXT2, OAS1, OAS3, OASL, ODF2L, OFD1, OGFR, OGFRL1, OPTN, ORAI2, OSM, OTUD4, OTUD5, P2RX4, P2RX7, P2RY6, PABIR3, PAIP1, PALM2AKAP2, PANK2, PANX1, PAPOLG, PARP10, PARP11, PARP12, PARP14, PARP15, PARP9, PAX5, PCGF5, PCNX1, PDE4DIP, PDGFB, PDGFRL, PELI1, PFKFB3, PHACTR2, PHACTR4, PHF11, PHLDA2, PI4K2B, PIM3, PIWIL4, PKN2, PLA1A, PLA2G4A, PLAAT4, PLAGL1, PLAGL2, PLEK, PLEKHA4, PLEKHG3, PLEKHO1, PLGRKT, PLK3, PLS3, PLSCR1, PLSCR4, PMAIP1, PML, PNPT1, PNRC1, POGLUT1, POLA2, POLR3D, POMP, PPA1, PPM1K, PPP1R15A, PPP1R18, PPP2R2A, PPP3CC, PPP4R2, PRDM1, PRICKLE1, PRKAG2, PRKD2, PRKX, PRLR, PRMT2IP, PRPF3, PRRG1, PSG4, PSMA2, PSMA3, PSMA4, PSMA5, PSMA6, PSMB8, PSMB9, PSME2, PSMG2, PSPC1, PSTPIP2, PTGER2, PTGIR, PTGS2, PTPN2, PTPRE, PTPRJ, PTX3, PXDC1, RAB12, RAB13, RAB24, RAB29, RAB3GAP1, RAB8B, RAB9A, RABGAP1L, RAD9A, RALB, RAP2C, RAPGEF2, RBCK1, RBM17, RBM34, RBM43, RBM7, RBMS1, RBMS2, RC3H1, RCN1, RELA, RELB, RFTN1, RHBDF2, RICTOR, RIGI, RIMKLB, RIN2, RIPK1, RIPK2, RIPOR2, RMC1, RNF11, RNF114, RNF122, RNF144B, RNF149, RNF19A, RNF19B, RNF213, RNF217, RNF24, RNF31, RP2, RRAGC, RRBP1, RSAD2, RSBN1L, RTCB, RTP4, RUBCN, RUMY1, RUMY2, RUNX1T1, RUNX2, RUNX3, RUSC1, SAMD4A, SAMD4B, SAMD9, SAMD9L, SAMSN1, SAMTOR, SAP18, SAV1, SCAPER, SCARB2, SCO1, SCO2, SCYL3, SEC24A, SEC24D, SELENOI, SELENOS, SEMA3C, SEMA4D, SERPINB1, SERPINB2, SERPINB9, SERPING1, SESTD1, SGPP2, SHC1, SHFL, SIAH2, SIK3, SINHCAF, SLAMF1, SLC1A3, SLC25A28, SLC25A37, SLC2A12, SLC2A6, SLC30A1, SLC30A7, SLC31A2, SLC37A1, SLC38A5, SLC41A2, SLC71A2, SLCO3A1, SLCO5A1, SLFN12, SLFN5, SMARCA5, SMPD2, SMU1, SMURF1, SNIP1, SNX7, SOCS1, SOCS3, SOD2, SP100, SP110, SP140, SP140L, SP2, SPART, SPATA13, SPATS2L, SPHK1, SPPL2A, SPSB1, SPTBN5, SRF, SSB, SSTR2, ST3GAL4, STAP1, STARD5, STAT1, STAT2, STAT3, STAT4, STAT5A, STAU1, STK17A, STK26, STK4, STK40, STOM, STX11, STX12, STX17, SUSD6, SWT1, SYTL3, TANK, TAP1, TAP2, TBC1D22B, TBC1D9, TDRD7, TENT4A, TENT4B, TENT5A, TERF2IP, TET2, TFEC, THEMIS2, THG1L, TICAM1, TIFA, TINF2, TIPARP, TJP1, TJP2, TLE4, TLK2, TLNRD1, TMED5, TMEM140, TMEM150B, TMEM170A, TMEM171, TMEM217, TMEM268, TMEM63B, TNF, TNFAIP2, TNFAIP3, TNFAIP6, TNFAIP8, TNFRSF10A, TNFRSF9, TNFSF10, TNFSF13B, TNFSF9, TNIP1, TNIP2, TNIP3, TNKS2, TOB2, TOP1, TOR1B, TP53BP2, TRA2A, TRADD, TRAF1, TRAF2, TRAF3IP2, TRAFD1, TRANK1, TRIM21, TRIM22, TRIM25, TRIM26, TRIM36, TRIM38, TRIM5, TRIM56, TRIP10, TRIP4, TRMT1L, TRPC4AP, TSC22D2, TTC38, TTC39A, TTC39B, TTC7B, TXN, TXNL4B, UBA7, UBE2D1, UBE2L6, UBE2Z, UBXN2A, UPP1, UQCRFS1, USF1, USP11, USP15, USP18, USP25, USP28, USP42, USP6NL, USPL1, VAMP5, VAV2, VEZF1, VRK2, WASL, WDFY1, WHAMM, WNT5A, WTAP, XAF1, XRN1, XYLT1, YEATS2, YRDC, ZBTB24, ZBTB43, ZC3H12A, ZC3H3, ZCCHC10, ZDHHC13, ZDHHC9, ZFP36, ZNF107, ZNF200, ZNF207, ZNF224, ZNF277, ZNF468, ZNF496, ZNF618, ZNFX1, ZNRF2
